Gene lists read by software from the paper's tables and supplementary files (Rummagene). Names were converted to human gene symbols, whatever the organism studied; row order is not kept.

Genes (39): ACTN2, CSRP3, RBM20, TPM1, FKTN, DSG2, VCL, LAMP2, MYH7, EYA4, SDHA, PRDM16, DES, ABCC9, CRYAB, MYBPC3, PSEN2, ACTC1, RAF1, BAG3, TNNI3, PLN, MYH6, TMPO, NEXN, DMD, LDB3, TNNC1, PSEN1, TTN, SGCD, MYPN, GATAD1, SCN5A, LAMA4, LMNA, DSP, TCAP, TNNT2
Column: v1.xml-Table_3-Gene

Paper: PMC4988677
